Paper: PMC4101824
Gene lists read by software from the paper's tables and supplementary files (Rummagene). Names were converted to human gene symbols, whatever the organism studied; row order is not kept.

Column: 1472-6750-13-102-S3.xls-Overexpress-Symbol
Caption: [18]. The results revealed a similar gene pattern between them (Figure 4B, Additional file **3**)  Additional file 3: Table S1Results of microarray analysis of CSCs in manual culture and AutoCulture®. To investigate the differences in global gene expression profile between CSCs in manual culture and CSCs in AutoCulture®, we performed a pairwise comparison of gene expression microarray data using NIA array analysis. The results revealed similar gene expression patterns between them  Click here for file
Genes (83): ACACB ACTL7A ADH4 ANKRD1 ARHGAP20 ARHGAP29 ASPNAT BLID BMP7 BPIFB6 C12orf42 C1orf162 CALB1 CAVIN2 CCER1 CD72 CDHR4 CDK15 CIRBP COL21A1 COLEC10 CRYGB CTRB1 DMBX1 DOK2 DYNLRB2 EDDM3B ELOVL7 FANCD2 FCER2 FCN2 FMN2 FOXG1 GIMAP6 GPR18 HEPN1 HS3ST3B1 HSD17B3 IDO2 IQCF2 JAKMIP3 JSRP1 KERA KLF15 KLK7 KRT19 KRT24 LCT LZTS1 MEST MGP MS4A4A MYB MYH11 NANOG NDST3 NKX3-2 OGDHL OTX2 PACSIN1 PDCL2 RDM1 RSAD2 SCN10A SHROOM2 SLC14A1 SLC22A8 SLC26A4 SLC27A6 SLC34A1 SLC4A10 SPAG11B STAB2 TACR1 TEKT2 TNFRSF18 TREML4 TRIM50 TSSK6 USP27X UST WDR17 WFDC10A

Column: 1472-6750-13-102-S3.xls-Underexpress-Symbol
Genes (201): A2M ABCG1 ACKR3 AGR3 AKAP3 AREG ARMC12 ATF3 ATL2 ATP2A3 AVPR1B BCL2A1 BDKRB1 BDKRB2 BEX1 C2CD4B C3 C6 C6orf58 CA2 CA3 CA9 CARD11 CARTPT CCDC185 CCDC7 CCL11 CCL20 CCL3L3 CCL7 CCL8 CCR7 CDSN CER1 CHRDL2 CILP CKMT2 CLDN1 CLRN1 COG6 COMP COXFA4L3 CPEB3 CSF2 CSF3 CSGALNACT1 CSRNP1 CTSS CXCL11 CXCL2 CXCL3 CXCL5 CXCL6 CXCL8 CXCR4 CYP1A1 CYP2C18 DAW1 DENND2A DMBT1 DNER DOK7 DPP6 DSG2 DTNB EGR4 EHF ELOVL3 EPHA7 ETV3 FAAH FGF7 FGFR3 FNDC1 FOLR2 FOSB GALNT18 GAPDHS GARIN4 GBP5 GJB7 GPR84 GPRC6A GRIA3 GUCA1A HAND1 HAS1 HBEGF HEPACAM2 HES1 HES5 HEY1 HNF4G HPD HPSE HSD11B1 HSD11B2 IER3 IGF1 IGFBP3 IGK IL13 IL1A IL1B IL33 IL6 KCNMA1 KLHL10 KLRC1 KRT16 KRTAP13-1 KRTAP7-1 KYNU LAMP3 LDLRAD3 LGALS12 LGALS4 LIF LMOD3 LRRC31 LRRTM2 LRTM1 LSAMP LUZP2 MAP3K13 MEDAG MLPH MMP3 MOGAT1 MTHFR MTLN MUC16 NFIL3 NLRP7 NOXRED1 NPR3 NR4A2 NR4A3 NT5C1A NTN1 NXF2 OIT3 OR10A4 OR11H12 OR52K2 P2RY4 PAX3 PCDHB4 PCSK1 PDE4B PDK4 PECAM1 PF4 PF4V1 PGR PID1 PLA2G10 PLPPR4 PRDM11 PRF1 PSG11 PTGS2 PTHLH PWWP3B RASD1 RGCC RGS2 RIPK4 RLBP1 RTN4RL1 SAA1 SCN7A SERPINA9 SH2D6 SIK1 SLC5A11 SLITRK4 SOD2 STC1 STON2 STUM SYT13 TAC3 TCHH TCIM TEKTIP1 TEX28 TFPI2 THSD7B TMCO2 TNC TNF TNFAIP3 TNFSF14 TNIP3 TREM1 TRPA1 TRPM6 TSSK4 WFDC2 ZNF560

Column: 1472-6750-13-102-S5.xls-Sheet1-Additional_table_1_RT-PCR_primer_sequences
Caption: heart (Clontech Laboratories) was used as the positive control for each primer. Total RNA (**5**)  Additional file 5: Table S2RT-PCR primer sequences. RT-PCR primer sequences were obtained from PrimerBank (http://pga.mgh.harvard.edu/primerbank/)  Click here for file
Genes (5): GAPDH GATA4 NANOG NKX2-5 SOX2
